Gene lists read by software from the paper's tables and supplementary files (Rummagene). Names were converted to human gene symbols, whatever the organism studied; row order is not kept.

Genes (6): BHMT CBS GNMT MTHFR MTR PEMT
Column: v1.xml-Table_1-Unnamed_0

Paper: PMC2929918
